Paper: PMC8791569
Gene lists read by software from the paper's tables and supplementary files (Rummagene). Names were converted to human gene symbols, whatever the organism studied; row order is not kept.

Column: advancesADV2021005243-suppl1.docx-0-Genes
Caption: Click here for additional data file
Genes (22): ANKRD26, ASXL1, ASXL2, BCOR, BCORL1, BRAF, CALR, CBL, CBLB, CEBPA, CSF3R, CUX1, DDX41, DNMT1, DNMT3A, ELANE, ETNK1, ETV6, EZH2, FBXW7, FLT3, GATA1

Column: advancesADV2021005243-suppl1.docx-0-Genes_1
Caption: Click here for additional data file
Genes (21): GATA2, GNAS, HNRNPK, IDH1, IDH2, IL7R, JAK1, JAK2, JAK3, KDM6A, KIT, KMT2A, KRAS, LUC7L2, MPL, NOTCH1, NPM1, NRAS, NSD1, PHF6, PIGA

Column: advancesADV2021005243-suppl1.docx-0-Genes_2
Caption: Click here for additional data file
Genes (21): PRPF40B, PRPF8, PTPN11, RAD21, RUNX1, SETBP1, SF3B1, SH2B3, SMC1A, SMC3, SRSF2, STAG2, STAT3, STAT5B, SUZ12, TET2, TP53, U2AF1, U2AF2, WT1, ZRSR2
